Paper: PMC9844665
Source: Rummagene, which extracts columns of genes from supplementary tables. Genes are given as human symbols even where the study used another organism, and not in the table's order.

Column: CAM4-12-789-s001.xlsx-Supplementary_Data_1-Unnamed_4
Caption: and OV, which showed an opposite pattern of protein expression (Figure 1C and Figure **S1**)  Data S1  Click here for additional data file
Genes (414): ABI3 ACSM1 ACTL8 ADAMTS1 ADAMTS15 ADAMTS18 ADAMTS20 ADAMTS7 ADAP2 ADCY1 ADGRE3 ADGRL3 ADRA1B AFF2 AGBL1 AGR2 ANKRD34B APOBEC3A AQP9 ASIC1 ASPG ASS1 ASTN1 ATP12A ATRNL1 AZGP1 B4GALNT4 BCHE BCL2A1 BCL2L10 BEND6 BLID BMP10 BMP3 BOLL BRINP2 C10orf62 C1QA C1QB C1QC C1orf141 C2orf66 C3orf70 C5AR1 CACNA1B CACNA1H CACNG4 CACNG6 CASP5 CATSPERB CAV1 CCNJL CCR5 CD14 CD163 CD164L2 CD1C CD1E CD207 CD300A CD300E CD300LD CEACAM16 CFH CHAT CHRNA6 CHRNB4 CHST15 CILP2 CIMIP2C CLEC4A CLEC4C CLEC7A CLNK CNBD1 CNIH3 CNTN4 COL27A1 COL2A1 COL4A2 COL6A5 COLGALT2 CPA3 CRISPLD2 CSMD3 CST7 CTNNA2 CX3CR1 CXCL16 CYP2C18 CYP2C19 CYP4F11 DIPK1C DLL3 DLX3 DMKN DMRTA2 DNAH8 DPP10 DPYSL5 EBF3 EDN3 EFNA2 EFNB3 ELANE ELN EPB41L3 EPX F3 FAM216B FAT1 FBLN1 FBN3 FCGR2C FCN1 FEV FGF13 FGF5 FGFR1 FGFR2 FGR FIGN FN1 FOXA3 FOXF2 FOXL2 FOXL2NB FOXS1 FPR1 FRMPD2 FST FUT1 FXYD6 GABRE GAL GASK1A GDF1 GDF15 GDF6 GFRA3 GGT6 GIMAP8 GJA3 GLI2 GLIS3 GLP1R GPBAR1 GPC4 GPR153 GPR32 GREM1 GRIK3 GSDMC GSG1L HBZ HES3 HGF HHIP HIF3A HK3 HMOX1 HORMAD2 HOXA13 HOXB9 HS6ST3 IDO1 IFI30 IFNL3 IGDCC4 IGFBP2 IGSF1 IL10 IL15 IL17RE INPP5J IRX1 IRX3 IRX5 IRX6 ISX ITGB4 ITGB6 JAKMIP2 JAML JPH1 KCNE5 KCNF1 KCNIP1 KCNJ2 KIAA1210 KIF26A KLK13 KRT16 KRT17 KRT7 KRT72 LAMC3 LEP LGALS2 LHCGR LILRA1 LILRA3 LILRA4 LILRA5 LILRA6 LILRB1 LILRB2 LILRB3 LOXL4 LPO LRATD1 LRCH2 LRP1 LRRC25 LRRK2 LSP1 LTK MAB21L4 MAFB MARCO MB MMP16 MMP2 MPO MSMB MSR1 MST1 MTCL1 MTUS2 MYT1L NALF2 NAT16 NCF1 NDFIP2 NDST3 NEK10 NETO1 NEUROG3 NKAIN2 NKX3-1 NKX3-2 NLGN1 NLRP11 NME5 NNMT NPBWR1 NPFFR1 NRXN3 NTNG2 NTRK3 NUDT10 NUDT11 OGDHL OLIG2 OPRK1 OR10H1 OR10Z1 OXGR1 PACSIN1 PCDH10 PCDH15 PCDHB10 PDK4 PDPN PGA3 PGBD5 PGM5 PGPEP1L PID1 PIWIL3 PLAAT5 PLBD1 PLPPR3 PLXNB1 PNCK POF1B POSTN POU4F1 PPDPFL PREX2 PRKAG3 PRPH PRRT4 PRSS12 PRSS2 PRSS48 PTGDS PTGER3 PTPRG PURG RASD1 RASGRF1 RASL12 RGS2 RGS22 RGS9BP RHCG ROBO1 ROBO2 RUNX1T1 RYR2 S100A12 SACK1A SACK1B SALL3 SCAND3 SCN9A SECTM1 SELE SERPINA1 SEZ6L2 SIGLEC1 SIGLEC11 SIGLEC16 SIGLEC7 SIM1 SIX3 SIX4 SLC11A1 SLC15A1 SLC15A3 SLC17A2 SLC22A10 SLC22A9 SLC24A3 SLC25A48 SLC26A9 SLC28A3 SLC29A4 SLC30A3 SLC38A3 SLC51B SLC5A12 SLC7A7 SLITRK1 SLPI SMPDL3A SMYD1 SNCAIP SOSTDC1 SPATA18 SPATA31C1 SPATA31E1 SPOCK3 SPON1 SPZ1 SSTR2 STAC STC1 STC2 STH STOX2 SULT1C2 SYN2 SYT4 TAAR1 TAFA5 TBL1Y TBX1 TBX4 TEKT2 TEX101 TEX15 TFF2 TFF3 TGM5 TIPE3 TKTL1 TLR7 TLR8 TMEM132D TMEM252 TMTC1 TNFSF15 TNN TNNI2 TNNI3 TPO TREH TRH TRPV4 TTC29 TWIST1 UGT1A1 UGT1A10 UGT1A3 UGT1A4 UGT1A5 UGT1A6 UGT1A7 UGT1A8 UGT1A9 UGT2A1 UGT3A1 UGT3A2 UNC80 UNCX UROC1 USH1G USP44 UTF1 VCAN VNN2 VSIG4 WDR72 WDR86 WIPF3 WNT9A WWC1 ZBTB7C ZMYND15 ZNF385B ZNF385D ZNF648
